Paper: PMC7131892 (part 193 of 222)
Gene lists read by software from the paper's tables and supplementary files (Rummagene). Names were converted to human gene symbols, whatever the organism studied; row order is not kept.

Column: NIHMS1554664-supplement-Sup_DataSet_6.xlsx-GO_Neuron_SCZ-Unnamed_124
Genes (37): ADPRH, ATP13A2, ATXN7, CAV2, CPSF6, CRPPA, DLGAP1, DNAAF5, DNAH8, EP400, GNAQ, H2AZ1, INSIG1, LAMP1, LAMTOR5, LSM4, LTBR, MAP3K7, MAPK14, MAPT, MDM2, NRN1L, NSUN3, ORC2, OSBP2, PKN3, PPM1M, PTGR3, RANBP3L, RNF180, SGPP2, UCN, USP42, VPS36, VSTM2A, ZFP36L2, ZYX

Column: NIHMS1554664-supplement-Sup_DataSet_6.xlsx-GO_Neuron_SCZ-Unnamed_125
Genes (37): AAR2, ACE, ACSM2A, ALKBH4, ALMS1, ANKS1B, ATP10D, CAV1, CDS1, DHFR2, DLK2, GRPEL2, IFNG, IL17A, IL2RA, INTS1, ITGA2, JAKMIP1, KIF25, KIF27, LRRK2, MUC1, MYO18A, NF2, OSTN, PAPOLB, PRKAB1, PSMA2, RPS6KA4, SEC13, SERPINE2, SYT9, UBLCP1, USP15, USP20, WDR82, ZC3H12A

Column: NIHMS1554664-supplement-Sup_DataSet_6.xlsx-GO_Neuron_SCZ-Unnamed_126
Genes (36): AEBP1, BORCS5, CALM3, CARHSP1, CRCP, DERL1, DGAT1, DMWD, DOCK2, DUSP18, ENOPH1, HAND2, HIPK1, IL17F, ISCU, ITSN2, KIF5B, KLHDC2, LRRC8C, MAPT, MDM2, MORF4L1, MYO18A, PLB1, PTPN6, RACGAP1, SENP2, SNRPA1, SPPL3, STXBP5, TLR3, TRAPPC4, TUFM, WNT2, WRAP73, XRCC3

Column: NIHMS1554664-supplement-Sup_DataSet_6.xlsx-GO_Neuron_SCZ-Unnamed_127
Genes (37): AICDA, ALDH5A1, ATP13A2, BAP1, CDC20, CIDEB, CYP4F2, DLC1, DPCD, DYNC2I1, EZH2, FPGT, GADD45GIP1, GPLD1, GRIK1, HNRNPU, ICE1, ID4, IL33, KCNJ11, LAMP1, MAPT, MRTFA, MTOR, MYO5A, NELL1, PITRM1, PRKCD, PRMT7, PTPN9, RAB11FIP5, SNCA, TAOK1, TGFBR2, TMC1, USP37, WNT4

Column: NIHMS1554664-supplement-Sup_DataSet_6.xlsx-GO_Neuron_SCZ-Unnamed_128
Genes (36): ACOT13, AEBP1, ALDH1A1, ATP13A4, ATP6V0D1, BMP10, BMPR2, CDC50A, CENPF, CYP4F12, DNER, FAHD1, FGFR4, GMFB, KHDC4, KIF7, LARP1, MAPK14, MCRS1, NEMP1, NIPBL, NOC3L, NPTX1, NUAK2, OTUD4, PLAA, PPM1D, PPP1CC, PSPH, SGMS2, SPTAN1, STRBP, TMEM127, USP44, XPNPEP1, YME1L1

Column: NIHMS1554664-supplement-Sup_DataSet_6.xlsx-GO_Neuron_SCZ-Unnamed_129
Genes (37): AASDHPPT, ACTL6A, AP2M1, ARHGAP12, ARHGEF4, BLMH, CAPZA2, CASP3, CTNNBL1, CTSV, CYP4F3, ENDOG, GOLPH3, HELB, HMGCR, IFT46, IL17A, JAK1, LEP, LMOD3, MAPT, MRPL14, MYO1A, MYO5A, NEUROD2, PIWIL2, POLR2M, PRKCI, PSIP1, PTEN, RNF180, RNF20, RNF38, SKOR1, STAT6, SYT3, TGFBR1

Column: NIHMS1554664-supplement-Sup_DataSet_6.xlsx-GO_Neuron_SCZ-Unnamed_130
Genes (37): ADPRHL1, ARRB1, BAG5, CAMSAP2, CD83, COG8, CPD, CYP4A11, DCLK3, DNER, ENG, ENPP6, HNRNPK, IGF2BP1, IL5, LDB1, LMOD1, LMTK2, LOXHD1, LRRK2, MACF1, MAP1A, PCDHB1, PLXNA4, POLG2, PPP1CA, PRPF38A, SH3PXD2B, SHMT2, SORL1, SPTAN1, TANK, TBC1D4, TEPSIN, THG1L, TPCN2, USP49

Column: NIHMS1554664-supplement-Sup_DataSet_6.xlsx-GO_Neuron_SCZ-Unnamed_131
Genes (36): AKR1C3, ARFGAP3, CASP1, CDK5, CLASP2, CTBP2, CTSB, DDX28, FABP5, FGF8, GPX4, KAT2A, LAPTM5, MSRB1, MYO5A, MYO5B, PGM5, PTEN, RCBTB2, RNF121, SALL2, SEC24A, SGSM1, SKOR1, SMARCA4, SNRK, SOST, SRPK2, SSH3, STAM, SUB1, TWF2, VNN1, WDR35, ZDHHC18, ZNF385A

Column: NIHMS1554664-supplement-Sup_DataSet_6.xlsx-GO_Neuron_SCZ-Unnamed_132
Genes (35): ADAM10, ALDH7A1, ARC, ATP2A2, BGLAP, C9, CCDC85B, CCDC92, CCR6, EIF4A1, FADD, FBXO11, GHDC, KIFC2, LCP1, LRRC10, LRRK2, MYOZ3, NAA80, NCSTN, NEURL1, OTUD1, PDP2, PEX1, PI4K2A, PLK1, PRKCD, PYCR1, SELENOK, SYK, SYNCRIP, TBC1D2B, THEM5, TOR1A, USP46

Column: NIHMS1554664-supplement-Sup_DataSet_6.xlsx-GO_Neuron_SCZ-Unnamed_133
Genes (35): ACSL5, BNIP3, BRINP2, C12orf76, CAMKV, CAPZA2, CASP7, CDC42EP5, CIB4, CNTRL, COL3A1, CPE, CUX1, DKK1, DLC1, DPYSL3, EID1, EPRS1, HECW2, HNRNPA1, IFT172, INO80, LIPC, MAJIN, PPP1R3B, RELN, RPL26, SMDT1, SRF, STAT6, TFDP2, TMEM79, TTC21A, USP20, WNK2

Column: NIHMS1554664-supplement-Sup_DataSet_6.xlsx-GO_Neuron_SCZ-Unnamed_134
Genes (33): ACSM5, APH1B, ATP1B2, AXIN2, BBS7, CFL2, CPZ, CRBN, CYP2B6, DDX19A, DHX9, GATAD2A, GIGYF2, IL13, KIF5C, LMTK2, MELK, MEX3C, NPAS4, NXF1, PDCD10, PHACTR4, PINK1, PSMB7, PTPRM, RALGPS1, RPS6KB1, SENP8, SMPD1, TRAPPC4, TTLL5, VEGFA, WDFY3

Column: NIHMS1554664-supplement-Sup_DataSet_6.xlsx-GO_Neuron_SCZ-Unnamed_135
Genes (34): ACER1, ACSM2A, BMPR2, BRSK1, CORO7, CXCL10, CYP2F1, DDX5, DENND4C, DNASE1, DYNLRB2, ECT2, EGF, ELAVL4, ENPEP, GREM1, HGFAC, HRAS, ITK, KIF1C, MYC, PHKG1, POLR3D, PPM1E, RGPD8, SIPA1L1, TAF10, TBC1D10B, TBL1XR1, TCP1, TRA2B, TTC8, WDR41, WNT5A

Column: NIHMS1554664-supplement-Sup_DataSet_6.xlsx-GO_Neuron_SCZ-Unnamed_136
Genes (32): ADRA1B, ALOXE3, ANG, CDK12, CDK5, CTNND1, DAGLB, DEGS2, ECT2, FAR1, GPS1, HTRA2, IL12B, IL33, KCTD13, KIF1A, MASTL, MRPL40, NAA30, ODAD2, P2RY1, PTPN2, RBM15, RNF185, SGCA, SIK3, SORL1, STAT3, TSC1, UFSP2, USP54, WDR33

Column: NIHMS1554664-supplement-Sup_DataSet_6.xlsx-GO_Neuron_SCZ-Unnamed_137
Genes (31): ACADL, ARC, BRI3, CEP89, CTSC, CYP2A13, DAPK3, DROSHA, GATA2, GRIN1, HDAC5, IL1A, MAP3K2, MFSD2A, NCBP1, PCSK6, PDE2A, PDIA3, PPP2R2D, PRICKLE1, RIPK1, SIN3A, SLC4A1AP, SMAD1, SMAD3, SYK, TNNT3, TOR1AIP2, TTLL6, TWF2, YDJC

Column: NIHMS1554664-supplement-Sup_DataSet_6.xlsx-GO_Neuron_SCZ-Unnamed_138
Genes (32): ADGRB2, ATP6V1E1, BORCS5, BRINP2, CTDNEP1, ELOVL2, FMN1, FOS, FURIN, GCG, GLS, HLF, HYKK, IL4, KIF5B, MELK, NUP98, OTUB1, PLA2G4F, PPFIA3, PREB, PRPSAP1, PTK2, RASGRP1, SERPINF2, SLC30A1, STAMBPL1, TGS1, USP3, ZC3H12A, ZEB2, ZFPM1

Column: NIHMS1554664-supplement-Sup_DataSet_6.xlsx-GO_Neuron_SCZ-Unnamed_139
Genes (32): AGFG1, ATG4B, BARD1, BUD13, CFAP46, CHMP3, CORO7, CPT1C, CYP2A7, DENND5B, GIGYF2, GPSM2, HPS6, IFIH1, IL5, INO80E, KIF3A, LRRK2, MAPK7, METAP2, PDCD6IP, PDGFD, PLCE1, PLRG1, PML, PRKAR1A, PTGR3, PTPN11, RPS6KA4, SEC11A, SNIP1, STX19

Column: NIHMS1554664-supplement-Sup_DataSet_6.xlsx-GO_Neuron_SCZ-Unnamed_140
Genes (31): ABI2, ALK, BCL2, BCL6, BMPR2, BORCS7, CFAP53, CHD3, DBR1, DET1, GNL3, GRM8, KRT8, LCK, LTA4H, MRPL21, MYH3, NPR1, OXCT2, PRKCB, RALGAPA1, RBBP6, SLC26A5, SPTBN1, TMEM64, TOP2A, TSSK3, UQCRC2, USP39, USP8, UXS1

Column: NIHMS1554664-supplement-Sup_DataSet_6.xlsx-GO_Neuron_SCZ-Unnamed_141
Genes (31): AKAP13, AKAP5, ALG14, AP1G1, BBS12, BBS9, BRSK2, CD86, CHD1L, COPS3, COPS4, CPEB1, ENDOU, FARSB, GSTK1, HACD2, HNRNPD, HPGDS, HTRA2, INSR, JUNB, NOL3, OTUD3, PLK1, PP2D1, RASGEF1B, RSPH9, SDR16C5, SLBP, SUPT6H, TACR3

Column: NIHMS1554664-supplement-Sup_DataSet_6.xlsx-GO_Neuron_SCZ-Unnamed_142
Genes (31): ADIPOQ, ALPP, BCO2, CCT4, CDK12, DHX30, DNAI1, EGF, EIF2AK3, ELFN1, GID4, ITGAM, JMJD1C, LMOD2, LTC4S, MYD88, NRXN1, OTUD7A, PCP2, PHOX2B, PTP4A2, RASGRP1, RBP1, RHBDL3, RPS14, SCAF11, STXBP3, TNKS, USP5, VPS39, WDR20

Column: NIHMS1554664-supplement-Sup_DataSet_6.xlsx-GO_Neuron_SCZ-Unnamed_143
Genes (31): AFG3L2, AGFG1, ALPI, ANAPC11, ARHGAP1, CCDC63, FIGNL1, FRG1, GPR37, GPX1, IFT81, IL33R, KAT5, LYNX1, MOS, NT5M, OPRD1, PCF11, PEX5, PTP4A3, RELA, RILP, S1PR1, SENP6, SHISA9, SLC2A4, SLC39A5, TUSC2, ULK4, USP3, USP38

Column: NIHMS1554664-supplement-Sup_DataSet_6.xlsx-GO_Neuron_SCZ-Unnamed_144
Genes (30): ACP4, ADIG, ARK2C, ARL2, CDK2, CHRM4, COPS3, DAG1, DPY19L1, DUSP8, EHD1, FOXP1, FSHR, GRTP1, KCNC4, KRT19, MAP3K11, MAP4K2, MEP1A, METTL3, MIF, MYO1H, NUAK2, RELA, RHOU, SRRM4, TBC1D10C, USP50, VPS4A, WDR81

Column: NIHMS1554664-supplement-Sup_DataSet_6.xlsx-GO_Neuron_SCZ-Unnamed_145
Genes (30): ARRB2, ATG16L2, BRMS1, CSNK1G1, CTH, DNAH12, FBXO15, FGF7, FRMD5, GZMK, IGHMBP2, KMT5B, LARP6, LEMD3, MBNL2, PEAK1, PENK, PLA2G1B, PLA2G4B, PLCB1, PPP1CC, PRKACB, RABEP2, SNRK, STIL, TCAP, USP47, VDAC1, WLS, ZAP70

Column: NIHMS1554664-supplement-Sup_DataSet_6.xlsx-GO_Neuron_SCZ-Unnamed_146
Genes (30): ACSM4, ADGRB1, AKIRIN1, ANKK1, CD58, CHRNA9, CRYZ, DUSP28, ELMOD2, ERBB2, FRMD3, HTD2, ITGA4, KIF25, LNPEP, MOB1B, MVB12A, MYH8, RAB6A, RBPMS2, RNF113B, S100P, SMAD2, SNAPIN, SOX6, TP53, TRH, USP32, VASN, ZBTB7C

Column: NIHMS1554664-supplement-Sup_DataSet_6.xlsx-GO_Neuron_SCZ-Unnamed_147
Genes (30): BANF1, CD2, CNTNAP2, COP1, CYP2A6, DCLK2, DUSP29, EVI5L, FOXK2, GEM, GRIN2A, HIC1, LMBRD1, LOXL3, MBOAT1, MKKS, MYF5, MYH10, MYO1D, MYOZ2, NOVA1, NUDT21, PAM16, PARP1, RGS6, TADA3, TNK1, USP4, ZFP36L1, ZNHIT6

Column: NIHMS1554664-supplement-Sup_DataSet_6.xlsx-GO_Neuron_SCZ-Unnamed_148
Genes (29): ATR, BEND3, CCNH, CDC42BPG, CELF6, CMKLR2, CTDNEP1, DNHD1, DYNLRB1, FFAR4, GBP1, GLI1, GPX1, IL36R, NPPA, PLA2G4F, PSEN2, PTPRT, RAB29, RASA3, RBFOX3, SMAD4, SPTLC3, SYTL1, TCAP, UBR3, USP19, WDR48, WRN

Column: NIHMS1554664-supplement-Sup_DataSet_6.xlsx-GO_Neuron_SCZ-Unnamed_149
Genes (29): ABHD14A-ACY1, ARAP1, ATP5MC2, BBS12, CLK2, CNTN2, DHX38, FGF6, FOSL1, HMGCL, HSPD1, IL18R1, INSIG1, KLHL8, MAF, MALT1, MARS2, NUDT5, PCBP1, PHOSPHO1, PPTC7, PSMB6, SH3PXD2B, SOSTDC1, SPNS1, STRIP1, TNFSF4, TUBGCP3, ZNF354C

Column: NIHMS1554664-supplement-Sup_DataSet_6.xlsx-GO_Neuron_SCZ-Unnamed_150
Genes (29): ATP9B, BCKDHA, BNIP3, C1QL4, CHRNB4, COPG1, CTSW, DHX9, DLGAP5, DPY19L2, GOLGA4, ID2, ITGB1BP1, JUN, KCNQ3, KCTD13, KSR2, LRRK2, MYH6, MYL2, NRIP1, PSMA5, RHBDD1, RNF175, RSL1D1, SPCS1, SPHK1, TMEM192, TXNL4B

Column: NIHMS1554664-supplement-Sup_DataSet_6.xlsx-GO_Neuron_SCZ-Unnamed_151
Genes (28): ADAM23, ASF1A, DDX56, DYNC2I1, ECE2, GABARAP, GRB2, IDH3A, IQSEC1, JUN, LPCAT4, MAP3K11, NRXN1, PPM1E, RPS7, SKP2, SOS1, STYX, SYN3, TADA2B, TBC1D28, TGFB3, TMEM120B, TNNT2, TNRC18, TRAK1, TXNL4A, USP21

Column: NIHMS1554664-supplement-Sup_DataSet_6.xlsx-GO_Neuron_SCZ-Unnamed_152
Genes (29): AUNIP, BRIP1, BRSK2, CORIN, CREB3L2, DNAH2, EIF2B5, ENPP1, ERBB4, GNB2, GPR68, HTD2, MINDY1, MRPL13, MYOZ1, NRXN1, PCLO, PLAAT3, PPARD, PRCC, PSMD14, RCE1, RNF145, RPL22, SRGAP3, STYXL2, TNFAIP3, TNRC18, WEE1

Column: NIHMS1554664-supplement-Sup_DataSet_6.xlsx-GO_Neuron_SCZ-Unnamed_153
Genes (28): AKAP9, ARG1, ATR, CD274, CSDC2, CTSF, DNAH14, ERN1, ERO1A, GON4L, GSN, IGSF22, KCNK4, MAPK14, MAPT, NF1, PCSK4, PCYOX1L, PLK1, PPP1CB, RASA1, RPS27A, SATB1, SF3B4, SHMT1, SLCO4C1, XPOT, YME1L1

Column: NIHMS1554664-supplement-Sup_DataSet_6.xlsx-GO_Neuron_SCZ-Unnamed_154
Genes (26): ACER2, ASXL2, AURKB, CAV3, EP400, GBA1, GCA, GNAI1, IMMP1L, INTS5, LAMP1, LEPR, LRRK2, MTOR, PKD2, PPM1N, RBM4, RGPD4, RMND5B, RPS6KB2, SEC16B, SLC8A1, SNRPG, SRR, TOR1B, VCPIP1

Column: NIHMS1554664-supplement-Sup_DataSet_6.xlsx-GO_Neuron_SCZ-Unnamed_155
Genes (27): ABCA13, ARHGEF12, CD2, CLK2, CLK3, COPS7B, DENND5A, EIF3F, FAF1, FEN1, GBA1, H3C13, HTRA2, KIF18B, KLHL3, LSM1, MDP1, NKX2-5, PSD2, RBM24, RELN, SERPING1, SNRNP200, TCP1, TOR1A, TRPM6, TUBGCP6

Column: NIHMS1554664-supplement-Sup_DataSet_6.xlsx-GO_Neuron_SCZ-Unnamed_156
Genes (28): ACTG1, ATF4, ATL2, BLOC1S4, CCNA2, DQX1, EBF2, GFRA3, H2AC20, HTR1A, KIF12, KPNA4, NIM1K, PAK2, PCDHB11, PGM2, PLA2G2D, POPDC1, PPP3R1, RNF44, SERP1, SERPINH1, SIPA1L1, SLITRK6, TMEM150B, TYMS, UFSP1, USP34

Column: NIHMS1554664-supplement-Sup_DataSet_6.xlsx-GO_Neuron_SCZ-Unnamed_157
Genes (27): ATP6V1G1, CAST, CDC42SE1, CR2, EGFR, GNA12, GPX1, HASPIN, IDE, IFT22, KCNJ11, MAPK15, MAPT, MYL11, MYO5A, POLR2D, PPP2R2A, PTCH1, QKI, SHMT1, SIK2, SS18L1, TACSTD2, TARDBP, TMEM86B, TPSG1, USP53

Column: NIHMS1554664-supplement-Sup_DataSet_6.xlsx-GO_Neuron_SCZ-Unnamed_158
Genes (28): ADIPOQ, CD46, CDC42BPG, CEBPA, CSTF2T, CUTC, DENND2A, DNAH17, FAM20C, FIP1L1, H2BC21, KIF13A, MMS19, NF2, P2RX2, PAPPA2, PDE2A, PLN, PPP1R3E, SIPA1L1, SKP2, SLC26A11, SRF, TH, TLK2, TRIM6, TTI2, YOD1

Column: NIHMS1554664-supplement-Sup_DataSet_6.xlsx-GO_Neuron_SCZ-Unnamed_159
Genes (28): ARAP1, ARC, ARHGAP11A, CAPN12, CCDC71L, CDKN2A, CFAP54, DHFR2, ENPP7, FES, H1-10, HPCA, KIF23, METTL14, MMP16, NCAM1, PDXP, PDZD7, RNASEH1, SGO1, SPNS3, TEK, TMEM59, TNFSF4, TNIP1, TSSK6, VEGFA, ZNF383

Column: NIHMS1554664-supplement-Sup_DataSet_6.xlsx-GO_Neuron_SCZ-Unnamed_160
Genes (27): ABAT, ADAMTS3, ANXA2, ATAD1, CALM1, CDC16, CLN3, DDX46, FBXO10, GAK, HBEGF, INPP5B, LAMTOR1, LCK, MINDY3, MIXL1, MYBPC1, PAEP, PARK7, PGAM5, PGPEP1L, SAMD4B, STK11, SUCLG2, TLR5, TMEM120B, TNFSF11

Column: NIHMS1554664-supplement-Sup_DataSet_6.xlsx-GO_Neuron_SCZ-Unnamed_161
Genes (26): APAF1, ARK2N, BLOC1S2, CD244, CDC42EP2, CEP85, CHEK2, CREB1, CSNK1A1L, EDC3, EVL, GRIN2A, HMGCR, JPT1, KIF20B, NAA11, OXSR1, SP1, SPNS2, SRC, TBC1D8, UBC, UCHL5, UNC13B, USP18, ZMAT2

Column: NIHMS1554664-supplement-Sup_DataSet_6.xlsx-GO_Neuron_SCZ-Unnamed_162
Genes (25): AP2A2, BTBD9, CALR, CLIP1, CLU, DAB2, DNA2, ECE1, ENDOV, HAND1, LHFPL5, MAPK15, MCRS1, MYO18A, POM121, PRKD1, RILPL2, SHISA8, SIPA1, SLC46A2, TWIST1, TYSND1, USP12, USP7, WTAP

Column: NIHMS1554664-supplement-Sup_DataSet_6.xlsx-GO_Neuron_SCZ-Unnamed_163
Genes (26): ANAPC1, APH1A, ARL2, C8A, CHRNA2, GFRA1, GPR68, GRK1, HAUS8, INO80C, LMTK1, LRP1, LUC7L2, MYO5A, NCOR2, NTRK1, PDGFRB, PIK3R4, PLA2G6, SHISA9, SMARCAL1, SNRNP35, SRC, TRRAP, VPS33B, XXYLT1

Column: NIHMS1554664-supplement-Sup_DataSet_6.xlsx-GO_Neuron_SCZ-Unnamed_164
Genes (25): BRSK2, CAMK1D, CASP4, CELF1, DRD1, EIF4ENIF1, ETV5, F3, KIF3A, KPNA5, LRRK2, MYH6, NKX2-3, OLA1, OTULIN, PFKFB2, PRKD1, RABGAP1L, RANBP2, RHBDL2, RYR2, TBC1D26, TCF4, TRIM6, WNT5A

Column: NIHMS1554664-supplement-Sup_DataSet_6.xlsx-GO_Neuron_SCZ-Unnamed_165
Genes (25): ACSL3, ANXA4, ARHGAP8, ASIC3, CAPN8, CENPE, CPSF7, CTSD, DNAH10, EPHB4, FBXL2, H4C16, HES1, IAPP, IFNA6, PRKN, RANBP2, S100A10, SPHK1, SPPL2C, TBK1, TSPAN33, TUBG1, UCHL1, ZFP36L1

Column: NIHMS1554664-supplement-Sup_DataSet_6.xlsx-GO_Neuron_SCZ-Unnamed_166
Genes (24): ADPRHL1, AKR1C1, AQP1, ARFGAP3, ATP6V0A2, C1QC, CHEK2, COLEC11, CWC15, DAPK1, FAM169A, FXR1, GJA8, IFNA8, KIF21A, LDB1, LPAR1, MYO1C, NIM1K, PSMA8, RAP1GAP2, RMND5A, SECISBP2, SOX4

Column: NIHMS1554664-supplement-Sup_DataSet_6.xlsx-GO_Neuron_SCZ-Unnamed_167
Genes (25): BGLAP, C1R, CAPN14, CAT, CDC42BPB, CNEP1R1, ELMO1, GEMIN6, H3C14, KIF13B, LONRF1, MED1, MMP8, NANOS2, PGAM5, PIF1, PLA2G4E, PRKD1, SRC, TMEM179B, TNFSF11, TNNC1, TSSK6, USP43, VPS4A

Column: NIHMS1554664-supplement-Sup_DataSet_6.xlsx-GO_Neuron_SCZ-Unnamed_168
Genes (25): ABCC12, ACE, ANKFY1, CARD18, CLN3, CWC27, DNASE1, EGR1, FFAR2, FOXP1, GEN1, H2BC18, MTOR, NRBP2, ODAD3, OTUD6B, PCNA, PDGFA, PSMA8, RGS21, SEPTIN7, SPCS2, STRC, TDRD7, WHAMM

Column: NIHMS1554664-supplement-Sup_DataSet_6.xlsx-GO_Neuron_SCZ-Unnamed_169
Genes (24): ACVR1, ADAMTS13, ARHGEF15, ASAH2, ATP6V0C, CTSO, DHX38, DYNLT2B, ENPP1, ERN1, FFAR1, IKZF4, MAPK11, NRG1, PATJ, PTK2B, SOX18, SRP19, SUPT5H, TERB1, TMEM150C, USP25, USP35, VPS37A

Column: NIHMS1554664-supplement-Sup_DataSet_6.xlsx-GO_Neuron_SCZ-Unnamed_170
Genes (22): ADGB, CAPNS2, DCANP1, DCTPP1, DGKI, DNAAF4, DPF3, HNRNPU, IRF3, KATNB1, KCNJ2, LAMP1, MAPK12, MTUS2, MYBPHL, PCSK7, PIM3, PIWIL2, PLA2G2E, TANC1, TMEM131L, USP16

Column: NIHMS1554664-supplement-Sup_DataSet_6.xlsx-GO_Neuron_SCZ-Unnamed_171
Genes (21): AKR1C3, BABAM2, CD80, FMNL2, H2AJ, HNRNPAB, IGFBP5, KCNS1, KIF2B, KLHL41, LAMTOR4, MYH4, NTRK1, OMA1, PPA1, SBK1, SH3RF2, SLF1, SRSF12, TNFAIP3, YWHAH

Column: NIHMS1554664-supplement-Sup_DataSet_6.xlsx-GO_Neuron_SCZ-Unnamed_172
Genes (18): ABCA8, ADORA2A, CLN3, DPF2, FHL2, FLT3, IDH2, LRRK2, NCSTN, NRG2, PSMD4, RBPMS, RPS26, SEMG2, SLC22A4, STK39, UBE2L6, UCHL3

Column: NIHMS1554664-supplement-Sup_DataSet_6.xlsx-GO_Neuron_SCZ-Unnamed_173
Genes (18): ARC, ATP8B2, BUB1B, CALM1, CAPN2, LITAF, LY9, PGP, PPP1R9A, PSMB4, ROCK2, SDC1, SEMG1, SENP5, SLC22A5, SMO, SON, STK31

Column: NIHMS1554664-supplement-Sup_DataSet_6.xlsx-GO_Neuron_SCZ-Unnamed_174
Genes (17): AKR1B10, ATP6V1C2, BLOC1S2, CELF3, EPAS1, GNMT, HOOK1, IDE, MTOR, NT5C1B, NTAN1, PIK3R4, PRXL2A, PSMC2, RGL4, RNPS1, TRPM4

Column: NIHMS1554664-supplement-Sup_DataSet_6.xlsx-GO_Neuron_SCZ-Unnamed_175
Genes (17): AHNAK, AKR1C4, BCL9, CPN1, CPSF4, CTSS, DAPK1, DZIP1, GDAP2, HOXA7, KALRN, KLHL40, MAPK12, SNRNP200, TRIM28, TSN, TSSK2

Column: NIHMS1554664-supplement-Sup_DataSet_6.xlsx-GO_Neuron_SCZ-Unnamed_176
Genes (18): AP2A1, BICDL1, CACYBP, CLYBL, COPS5, CPEB1, DQX1, ENO4, IHH, INHBA, JOSD2, NEK5, NME2, NR1H2, RALGDS, RNF111, SGMS1, U2AF1L4

Column: NIHMS1554664-supplement-Sup_DataSet_6.xlsx-GO_Neuron_SCZ-Unnamed_177
Genes (18): ANXA6, CEP162, COLQ, DHFR, HSPD1, IFI16, KIF25, KIF3A, LYN, MAP3K5, MEF2D, PKN3, POLM, RPS6KL1, SCPEP1, SENP3, SRSF2, ZFAND2B

Column: NIHMS1554664-supplement-Sup_DataSet_6.xlsx-GO_Neuron_SCZ-Unnamed_178
Genes (17): ABCA12, ANO1, CLPP, CPA3, DESI2, ENTPD4, ESPL1, IRAK4, LCAT, NCKAP1L, PIM3, PINK1, RAVER1, RGS2, RPL41, SHC1, UBXN1

Column: NIHMS1554664-supplement-Sup_DataSet_6.xlsx-GO_Neuron_SCZ-Unnamed_179
Genes (16): ATP10D, CDC42BPB, CLEC3B, CTH, DVL3, DYNC1LI2, ENPP1, FAN1, FBXW5, NR0B2, PDE1B, PLG, SNRNP25, STARD10, USP24, VASP

Column: NIHMS1554664-supplement-Sup_DataSet_6.xlsx-GO_Neuron_SCZ-Unnamed_180
Genes (16): ACADM, BATF3, CDC42BPB, DHX9, DPP4, FMNL3, MAGOH, MELTF, MTOR, MYO10, MYSM1, PLA2G4B, PLAU, PRKAA1, TGM3, UBE2Z

Column: NIHMS1554664-supplement-Sup_DataSet_6.xlsx-GO_Neuron_SCZ-Unnamed_181
Genes (16): ALPK2, CEP350, DDX46, FMC1-LUC7L2, ID3, INHA, JAK1, NLN, OPA1, PRMT1, PRSS12, RAVER2, SNF8, SZT2, USP1, XPO4

Column: NIHMS1554664-supplement-Sup_DataSet_6.xlsx-GO_Neuron_SCZ-Unnamed_182
Genes (15): ATP10A, BMPR2, CDC42EP3, CKAP2, G3BP1, GLMP, MMP19, MYH10, NAA15, NLRP3, PREX1, PROX1, PSMD4, RBM15, ZBTB1

Column: NIHMS1554664-supplement-Sup_DataSet_6.xlsx-GO_Neuron_SCZ-Unnamed_183
Genes (15): ABRAXAS1, ARHGEF3, ARID1A, ATP6V1B2, CASP3, CDKL4, CWC22, MTOR, ODF2, POSTN, SOX4, TRAF2, TSSK2, UBR1, USP45

Column: NIHMS1554664-supplement-Sup_DataSet_6.xlsx-GO_Neuron_SCZ-Unnamed_184
Genes (15): ATP6V0D2, ATXN7, CAMK1, CENPF, CHUK, DNPEP, ECPAS, GLO1, MON1A, SHH, STK38L, TECPR1, TRPV5, U2SURP, UBQLN4

Column: NIHMS1554664-supplement-Sup_DataSet_6.xlsx-GO_Neuron_SCZ-Unnamed_185
Genes (15): ABCB9, CSNK1E, EDEM1, FBXO8, FGFRL1, FXN, PEPD, POLR2H, PSMD6, RAB12, RUNX2, TNNT2, TSSK1B, USP20, VPS28

Column: NIHMS1554664-supplement-Sup_DataSet_6.xlsx-GO_Neuron_SCZ-Unnamed_186
Genes (15): ATP6V1G3, CHIA, CREB1, DCTN3, LSM6, NME2, PPAT, PPM1N, RANBP3L, SLC48A1, SQSTM1, STAMBP, STOML2, WNT1, ZC3H12A

Column: NIHMS1554664-supplement-Sup_DataSet_6.xlsx-GO_Neuron_SCZ-Unnamed_187
Genes (14): ATP5F1A, CDK11B, KCNC1, KIF13A, MED28, MT1G, PMPCA, PTPN22, SENP2, SLC35F6, TRA2A, USP22, WDR41, WEE2

Column: NIHMS1554664-supplement-Sup_DataSet_6.xlsx-GO_Neuron_SCZ-Unnamed_188
Genes (15): BAP1, CASP7, CASQ2, CCNF, CDK3, DNAI4, GPR18, PRPS1L1, RIPK3, SYTL3, TFAP2A, UNC5CL, USP49, VPS16, VTCN1

Column: NIHMS1554664-supplement-Sup_DataSet_6.xlsx-GO_Neuron_SCZ-Unnamed_189
Genes (14): CDC25A, IRF1, ISCA2, KCNA5, MICALL2, MYRF, NME1, NUMA1, PLEKHM1, PROX2, PSIP1, SMARCA5, SYVN1, YWHAQ

Column: NIHMS1554664-supplement-Sup_DataSet_6.xlsx-GO_Neuron_SCZ-Unnamed_190
Genes (14): BMP4, CHD1, CLPP, DCST1, EPC1, HAVCR2, HNRNPK, NEK1, NFAM1, PDXP, PRKCSH, RNF123, SEC11C, STOML2

Column: NIHMS1554664-supplement-Sup_DataSet_6.xlsx-GO_Neuron_SCZ-Unnamed_191
Genes (14): ABCA9, ANKZF1, APOE, ATG4C, EGR1, HPS6, KIF23, NT5C1B-RDH14, OTUD4, PRPF18, PRR5L, SCG5, TLR9, TNFSF9

Column: NIHMS1554664-supplement-Sup_DataSet_6.xlsx-GO_Neuron_SCZ-Unnamed_192
Genes (14): ABCA5, AP5B1, C3, CCT7, HAUS2, MED1, METTL3, PHB1, PRKCB, SERP1, SNX9, STT3B, THTPA, USP49

Column: NIHMS1554664-supplement-Sup_DataSet_6.xlsx-GO_Neuron_SCZ-Unnamed_193
Genes (12): ADRA1A, AP1G1, ATP5MC3, CPSF2, FOXK1, MDM2, PAX1, PCSK2, POP5, PYHIN1, TRPM4, TUBGCP4

Column: NIHMS1554664-supplement-Sup_DataSet_6.xlsx-GO_Neuron_SCZ-Unnamed_194
Genes (12): ACTR1A, ATP5PF, ATXN10, GLUL, KDM1B, MMP24, NUDT21, PCID2, PSMD6, SERPINF2, SGSM1, TBX2

Column: NIHMS1554664-supplement-Sup_DataSet_6.xlsx-GO_Neuron_SCZ-Unnamed_195
Genes (12): ARL3, ATP6V1C1, CCR7, CHMP2A, DHX9, KLK6, MYOG, PSMB2, RBFOX3, RNF168, TBC1D2B, VCP

Column: NIHMS1554664-supplement-Sup_DataSet_6.xlsx-GO_Neuron_SCZ-Unnamed_196
Genes (12): CEP55, F10, FBXO8, HTR2B, KIF5A, KLK13, LDB3, MYO5B, OTUD1, RRAS, SRRM2, TRIM28

Column: NIHMS1554664-supplement-Sup_DataSet_6.xlsx-GO_Neuron_SCZ-Unnamed_197
Genes (12): ABRAXAS2, ATP5IF1, C2CD3, CCT8, CNTFR, IL6, KIF20B, POLR2G, PROZ, RANBP3L, TRAPPC9, ZBTB1

Column: NIHMS1554664-supplement-Sup_DataSet_6.xlsx-GO_Neuron_SCZ-Unnamed_198
Genes (12): BCL11B, CAPNS1, EGR2, FADD, NMT1, PSMC3, RILP, RNF180, SF1, SLC34A1, TDRD9, ZNF365

Column: NIHMS1554664-supplement-Sup_DataSet_6.xlsx-GO_Neuron_SCZ-Unnamed_199
Genes (12): ARF4, BHLHE41, BLK, HACL1, HJV, LIF, OLA1, PRRG2, SENP8, SNRNP48, SUPV3L1, USP49

Column: NIHMS1554664-supplement-Sup_DataSet_6.xlsx-GO_Neuron_SCZ-Unnamed_200
Genes (12): ATAD2, BBS7, COPS2, DNAJB9, IL10, KCNC3, MASP1, NLN, SHH, TMEM208, TRAPPC11, USP39

Column: NIHMS1554664-supplement-Sup_DataSet_6.xlsx-GO_Neuron_SCZ-Unnamed_201
Genes (12): EIF4A2, FGL2, GFRA2, HNRNPH1, LRRC17, METTL8, PEX11B, POC1B, TAF10, TLR4, TMUB1, TSPAN5

Column: NIHMS1554664-supplement-Sup_DataSet_6.xlsx-GO_Neuron_SCZ-Unnamed_202
Genes (12): ANP32B, ATP2B2, CD2BP2, CPA4, DLL4, EREG, MCCC2, NEDD1, PCSK9, USP54, VCP, XPO6

Column: NIHMS1554664-supplement-Sup_DataSet_6.xlsx-GO_Neuron_SCZ-Unnamed_203
Genes (12): ABTB2, DDX19B, EFNB2, GCH1, IL33, OSGEPL1, PCBP1, RIPK3, RITA1, RNF139, SMAD3, TBC1D10B

Column: NIHMS1554664-supplement-Sup_DataSet_6.xlsx-GO_Neuron_SCZ-Unnamed_204
Genes (12): BTRC, FGG, FOXJ1, HNRNPA3, MBD6, MINDY2, MYO1E, PTK2, SOX9, TCHP, TLR2, TRIM21

Column: NIHMS1554664-supplement-Sup_DataSet_6.xlsx-GO_Neuron_SCZ-Unnamed_205
Genes (12): ARRB1, BAG5, BNIP2, DNAH3, FGA, MED1, OTUB1, PLRG1, PRKAA1, PSMA1, RGPD8, ZBTB46

Column: NIHMS1554664-supplement-Sup_DataSet_6.xlsx-GO_Neuron_SCZ-Unnamed_206
Genes (12): ANAPC16, ATP5MC1, BBS4, COPS6, FGB, LILRB2, PCBD2, PPIH, SORL1, SPCS3, TNFSF14, TRAPPC1

Column: NIHMS1554664-supplement-Sup_DataSet_6.xlsx-GO_Neuron_SCZ-Unnamed_207
Genes (12): ACTC1, C3AR1, CASP1, GPCPD1, HSP90B1, NLRC5, PLEKHG5, PRR7, SMN1, SYT11, USP39, USP6

Column: NIHMS1554664-supplement-Sup_DataSet_6.xlsx-GO_Neuron_SCZ-Unnamed_208
Genes (12): ATP13A2, BMP2, CLP1, CTDSPL2, IGHMBP2, KATNB1, KLK14, NAA16, NDFIP1, PLK1, TNIP2, TRAPPC12

Column: NIHMS1554664-supplement-Sup_DataSet_6.xlsx-GO_Neuron_SCZ-Unnamed_209
Genes (12): ALOX5AP, ATP6V0D1, C1QB, CSNK1D, GNB2, INO80E, KIF20B, KLK10, MAP1A, RARA, RBM4, TCF15

Column: NIHMS1554664-supplement-Sup_DataSet_6.xlsx-GO_Neuron_SCZ-Unnamed_210
Genes (12): C1QA, C1QTNF6, CLPB, GPS1, KLK8, PIAS3, PRPF8, RASGRP1, RBP4, TBCD, THRA, WDR81

Column: NIHMS1554664-supplement-Sup_DataSet_6.xlsx-GO_Neuron_SCZ-Unnamed_211
Genes (12): CEP131, DDB1, DNAI3, FSHB, MAP3K11, NAA20, OTUD3, PDX1, RHBDF2, RSRC1, SIX1, TRPM1

Column: NIHMS1554664-supplement-Sup_DataSet_6.xlsx-GO_Neuron_SCZ-Unnamed_212
Genes (12): DPP6, ERCC3, HIVEP3, KCTD1, KCTD6, LSM1, NPEPPS, OTUD7A, PPARG, RCE1, SMAD4, SPTBN2

Column: NIHMS1554664-supplement-Sup_DataSet_6.xlsx-GO_Neuron_SCZ-Unnamed_213
Genes (12): BCAS3, BTC, DHX57, FGFRL1, GPS2, LRP4, MVB12A, PCSK1, PGPEP1, RNF181, SART1, USP38

Column: NIHMS1554664-supplement-Sup_DataSet_6.xlsx-GO_Neuron_SCZ-Unnamed_214
Genes (12): APC, APCS, ATG4D, CSTF2T, HELQ, KCTD13, LIPT2, PIN1, PLK4, PTK2, USP50, WRAP53

Column: NIHMS1554664-supplement-Sup_DataSet_6.xlsx-GO_Neuron_SCZ-Unnamed_215
Genes (12): A2M, AP3B1, ARHGAP1, GGT7, HRK, POLR2L, PRKACB, PSMD6, TP53, UBE2E1, USP47, WFIKKN1

Column: NIHMS1554664-supplement-Sup_DataSet_6.xlsx-GO_Neuron_SCZ-Unnamed_216
Genes (12): C8G, CDK1, CEP131, F12, HNRNPA0, JTB, KIF15, P2RX4, SGCE, SPINK5, TBC1D10C, USP38

Column: NIHMS1554664-supplement-Sup_DataSet_6.xlsx-GO_Neuron_SCZ-Unnamed_217
Genes (12): CAPN7, CEP170, GEMIN4, LIF, MAGEF1, MIP, PMAIP1, RFC4, RIMS2, TSPAN2, UBB, USP47

Column: NIHMS1554664-supplement-Sup_DataSet_6.xlsx-GO_Neuron_SCZ-Unnamed_218
Genes (12): CD19, DYNC1LI2, ERBB2, FOXP2, GRIN1, LONRF2, NAPSA, NFRKB, PSEN2, PTPN22, PUF60, RHOBTB3

Column: NIHMS1554664-supplement-Sup_DataSet_6.xlsx-GO_Neuron_SCZ-Unnamed_219
Genes (12): ABCA1, CALM2, FLNC, GLUL, GRB2, NOTCH2, POLR2A, RNF34, SIRT3, SMAD1, TNP2, USP29

Column: NIHMS1554664-supplement-Sup_DataSet_6.xlsx-GO_Neuron_SCZ-Unnamed_220
Genes (11): CAB39, CALR, CASP9, CD101, ERBB4, KIF27, PLK2, SAE1, SMO, SNRPE, USP32

Column: NIHMS1554664-supplement-Sup_DataSet_6.xlsx-GO_Neuron_SCZ-Unnamed_221
Genes (12): BOD1, CAPN10, DDX41, F2, FGD6, HOXD9, RNF139, RSAD2, TADA3, TRA2B, USPL1, VCP

Column: NIHMS1554664-supplement-Sup_DataSet_6.xlsx-GO_Neuron_SCZ-Unnamed_222
Genes (12): ADAM20, FBXL14, FKRP, HAUS6, IL2RA, KCTD3, NLRP12, PTEN, RPH3AL, SF3A3, TMOD2, WRN

Column: NIHMS1554664-supplement-Sup_DataSet_6.xlsx-GO_Neuron_SCZ-Unnamed_223
Genes (12): ADAM30, ANXA2, ATP5F1C, C1S, CEP78, DLL4, DOCK2, MPC2, PTEN, SNRNP35, USP19, YME1L1

Column: NIHMS1554664-supplement-Sup_DataSet_6.xlsx-GO_Neuron_SCZ-Unnamed_224
Genes (12): ANXA1, ARHGEF37, CCBE1, CCDC81, GOLPH3L, LRRC8A, MYOD1, PRPF39, PSMC3, TADA2B, TPP2, USP19

Column: NIHMS1554664-supplement-Sup_DataSet_6.xlsx-GO_Neuron_SCZ-Unnamed_225
Genes (11): ADAMTS8, ATP9B, CSRP3, GRIN2A, HNF1A, KAT5, RBM11, RCE1, TOR1B, TP53BP2, TTC12

Column: NIHMS1554664-supplement-Sup_DataSet_6.xlsx-GO_Neuron_SCZ-Unnamed_226
Genes (12): ARF1, CCDC15, CNTN2, COMMD1, CTSL, DTX1, KIF7, PSMD1, RNPC3, TNNI3, TOR1A, XPOT

Column: NIHMS1554664-supplement-Sup_DataSet_6.xlsx-GO_Neuron_SCZ-Unnamed_227
Genes (12): AGTPBP1, CHEK1, DERL1, FMNL1, KATNAL2, LAMA5, PROS1, SRSF10, STXBP5L, TESPA1, TOMM20, TRIB1

Column: NIHMS1554664-supplement-Sup_DataSet_6.xlsx-GO_Neuron_SCZ-Unnamed_228
Genes (12): ADAM19, ANKFY1, ASS1, ATP5MG, FEZ1, GRHPR, HMX2, IMMP2L, PIK3R1, RC3H1, RNF213, VCPIP1

Column: NIHMS1554664-supplement-Sup_DataSet_6.xlsx-GO_Neuron_SCZ-Unnamed_229
Genes (12): GPR55, IRS2, KIFC2, PTCH1, RILPL2, RIPK1, SF3B3, TRAF6, TSLP, UBE4B, UBXN2A, USP30

Column: NIHMS1554664-supplement-Sup_DataSet_6.xlsx-GO_Neuron_SCZ-Unnamed_230
Genes (12): CLN3, DOCK10, EGFR, ESPL1, GLMN, LMBRD1, PLEKHG7, PRPF40A, PSMD2, SCLT1, SORL1, SYNE1

Column: NIHMS1554664-supplement-Sup_DataSet_6.xlsx-GO_Neuron_SCZ-Unnamed_231
Genes (12): ASTL, BICD1, CCT6A, IL6, KCTD13, KIF5C, LRRK2, NFATC1, PCBP2, SMAD2, SPTBN5, USP15

Column: NIHMS1554664-supplement-Sup_DataSet_6.xlsx-GO_Neuron_SCZ-Unnamed_232
Genes (12): CHTF8, CPAP, CPM, CRH, DDX42, EIF3F, GCHFR, IREB2, LRRK2, RAMP2, TBC1D28, TRIM72

Column: NIHMS1554664-supplement-Sup_DataSet_6.xlsx-GO_Neuron_SCZ-Unnamed_233
Genes (12): CAPN9, CGB5, DDX19A, FBXO39, HAUS1, HLX, PLEKHG4, PNPT1, RARA, RUVBL1, SYBU, UBL5

Column: NIHMS1554664-supplement-Sup_DataSet_6.xlsx-GO_Neuron_SCZ-Unnamed_234
Genes (12): ATP5ME, CTSE, EMILIN1, IL10, LIME1, POC5, PRKAA1, SHMT1, SRGAP3, STOM, UBE2U, USP37

Column: NIHMS1554664-supplement-Sup_DataSet_6.xlsx-GO_Neuron_SCZ-Unnamed_235
Genes (12): ANKRD17, ARIH2, CETN3, CHD3, GLUD1, IARS1, LRRC8A, NUP54, RAD23A, RNPS1, USP44, XPNPEP3

Column: NIHMS1554664-supplement-Sup_DataSet_6.xlsx-GO_Neuron_SCZ-Unnamed_236
Genes (12): ANKRD1, HNRNPU, ISY1, KDM6B, KIF5B, MME, SCRN1, SEPTIN11, TBL1XR1, TLR4, TRAPPC4, YOD1

Column: NIHMS1554664-supplement-Sup_DataSet_6.xlsx-GO_Neuron_SCZ-Unnamed_237
Genes (12): ADAMTS7, DNAI2, FLOT2, GBA1, MYC, MYO5A, PEX5, RANBP2, SIAH2, SRC, STH, TCF7L2

Column: NIHMS1554664-supplement-Sup_DataSet_6.xlsx-GO_Neuron_SCZ-Unnamed_238
Genes (11): ATF7IP, DDI2, IFNA21, NUP58, PAK1, RBM38, SHMT2, SPMIP4, SPTAN1, TANK, UBE2N

Column: NIHMS1554664-supplement-Sup_DataSet_6.xlsx-GO_Neuron_SCZ-Unnamed_239
Genes (11): ABCG4, CEP112, CR1L, DRD2, IRF4, LNX2, MARCHF5, MYBPH, RAD23A, USP18, YME1L1

Column: NIHMS1554664-supplement-Sup_DataSet_6.xlsx-GO_Neuron_SCZ-Unnamed_240
Genes (12): CARNS1, CCSAP, ERO1A, FMC1-LUC7L2, IGF1R, ITSN2, MYH11, PRKN, RIPK1, SOCS4, USP20, VEGFC

Column: NIHMS1554664-supplement-Sup_DataSet_6.xlsx-GO_Neuron_SCZ-Unnamed_241
Genes (11): ASPH, C10orf90, CALM1, CCT5, CRTC3, HSPA6, LARGE1, PSMB7, PSMD13, TLR2, YOD1

Column: NIHMS1554664-supplement-Sup_DataSet_6.xlsx-GO_Neuron_SCZ-Unnamed_242
Genes (11): ABCD2, ANK3, CR1, CTSV, DMWD, KCTD2, LHCGR, MYO18B, NOL3, TSEN2, UNC13B

Column: NIHMS1554664-supplement-Sup_DataSet_6.xlsx-GO_Neuron_SCZ-Unnamed_243
Genes (11): ADAM8, BTG1, CAPN11, CDC42BPB, CHD2, INPP5B, LEF1, SLC16A1, TP53, UBA7, USP7

Column: NIHMS1554664-supplement-Sup_DataSet_6.xlsx-GO_Neuron_SCZ-Unnamed_244
Genes (11): CARD16, CD27, CPAP, DENND4B, KRAS, MCRS1, NPLOC4, RNF213, SMAD4, TINAG, VPS37A

Column: NIHMS1554664-supplement-Sup_DataSet_6.xlsx-GO_Neuron_SCZ-Unnamed_245
Genes (11): ATP2A2, BAG3, BCL10, BMAL1, CCT8, PRCP, PSENEN, RB1, RUSC2, SUPT3H, ZNRF3

Column: NIHMS1554664-supplement-Sup_DataSet_6.xlsx-GO_Neuron_SCZ-Unnamed_246
Genes (11): CGB8, CUL4A, DNAH12, ECT2L, FBXL7, GGH, GSC, KCNA10, PFKM, TBC1D31, TRRAP

Column: NIHMS1554664-supplement-Sup_DataSet_6.xlsx-GO_Neuron_SCZ-Unnamed_247
Genes (11): CAMK1, GJA1, KLHL25, PISD, PSMD12, RUVBL1, RXRG, SASS6, TBC1D8, TMPRSS4, TNFRSF11A

Column: NIHMS1554664-supplement-Sup_DataSet_6.xlsx-GO_Neuron_SCZ-Unnamed_248
Genes (11): BTBD9, C1QL2, CCNB2, CFHR1, COPS8, DENND6B, ERBB2, MMP7, MYO1D, SORT1, ZIC1

Column: NIHMS1554664-supplement-Sup_DataSet_6.xlsx-GO_Neuron_SCZ-Unnamed_249
Genes (11): ASPRV1, BMP6, DDX10, ITSN1, MDM4, MMP20, MYBPC3, SKI, TRPM8, USP18, VAV1

Column: NIHMS1554664-supplement-Sup_DataSet_6.xlsx-GO_Neuron_SCZ-Unnamed_250
Genes (11): DNHD1, EYA3, FAF1, FHOD3, ILDR1, LAT, MBD5, MMP27, NAIP, SOD1, TTN

Column: NIHMS1554664-supplement-Sup_DataSet_6.xlsx-GO_Neuron_SCZ-Unnamed_251
Genes (11): ABCA13, APP, ARHGEF33, ATP6V0D1, CAMK2D, CARD18, MCU, MMP13, PDGFRA, PRKN, PSMB10
